Paper: PMC6362035
Gene lists read by software from the paper's tables and supplementary files (Rummagene). Names were converted to human gene symbols, whatever the organism studied; row order is not kept.

Column: 41598_2018_38083_MOESM1_ESM.docx-0-Unnamed_0
Caption: bovine, the mRNA for five of them were detected: H2AFJ was barely present (Table **S1**)  supplementary tables
Genes (14): CENPA, H1-0, H1-10, H1-7, H1-8, H2AJ, H2AX, H2AZ1, H2AZ2, H3-3A, H3-3B, H3-5, MACROH2A1, MACROH2A2

Column: 41598_2018_38083_MOESM1_ESM.docx-1-Unnamed_0
Caption: bovine, the mRNA for five of them were detected: H2AFJ was barely present (Table **S1**)  supplementary tables
Genes (38): ASH1L, CARM1, DOT1L, EHMT1, EHMT2, EZH1, EZH2, KMT2A, KMT2B, KMT2C, KMT2D, KMT2E, KMT5A, NSD2, NSD3, PRDM2, PRDM6, PRDM7, PRDM8, PRDM9, PRMT1, PRMT2, PRMT3, PRMT5, PRMT6, PRMT7, PRMT8, PRMT9, SETD1A, SETD1B, SETD2, SETD3, SETD6, SETD7, SETDB1, SETDB2, SETMAR, ZNF488

Column: 41598_2018_38083_MOESM1_ESM.docx-2-LOC534913
Caption: bovine, the mRNA for five of them were detected: H2AFJ was barely present (Table **S1**)  supplementary tables
Genes (7): KMT5B, KMT5C, SMYD1, SMYD2, SMYD3, SUV39H1, SUV39H2

Column: 41598_2018_38083_MOESM1_ESM.docx-3-Unnamed_0
Caption: bovine, the mRNA for five of them were detected: H2AFJ was barely present (Table **S1**)  supplementary tables
Genes (25): HR, JARID2, JMJD1C, JMJD6, JMJD7, KDM1A, KDM1B, KDM2A, KDM2B, KDM3A, KDM3B, KDM4A, KDM4B, KDM4C, KDM5A, KDM5B, KDM5C, KDM6A, KDM6B, KDM7A, KDM8, PHF2, PHF8, RIOX2, UTY

Column: 41598_2018_38083_MOESM1_ESM.docx-4-Unnamed_0
Caption: bovine, the mRNA for five of them were detected: H2AFJ was barely present (Table **S1**)  supplementary tables
Genes (20): CDYL, CDYL2, CLOCK, CREBBP, ELP3, GTF3C4, HAT1, KAT2A, KAT2B, KAT5, KAT6A, KAT6B, KAT7, KAT8, NAA40, NAA60, NCOA1, NCOA2, NCOA3, TAF1

Column: 41598_2018_38083_MOESM1_ESM.docx-5-Unnamed_0
Caption: bovine, the mRNA for five of them were detected: H2AFJ was barely present (Table **S1**)  supplementary tables
Genes (18): HDAC1, HDAC10, HDAC11, HDAC2, HDAC3, HDAC4, HDAC5, HDAC6, HDAC7, HDAC8, HDAC9, SIRT1, SIRT2, SIRT3, SIRT4, SIRT5, SIRT6, SIRT7

Column: 41598_2018_38083_MOESM1_ESM.docx-6-Unnamed_0
Caption: bovine, the mRNA for five of them were detected: H2AFJ was barely present (Table **S1**)  supplementary tables
Genes (8): DNMT1, DNMT3A, DNMT3B, DNMT3L, TET1, TET2, TET3, UHRF1

Column: 41598_2018_38083_MOESM1_ESM.docx-7-Histone_variants
Caption: bovine, the mRNA for five of them were detected: H2AFJ was barely present (Table **S1**)  supplementary tables
Genes (36): CENPA, CLOCK, CREBBP, DNMT1, DNMT3A, DNMT3B, EZH2, H1-8, H2AX, H2AZ1, H2AZ2, H3-3A, H3-3B, H3-5, HAT1, HDAC1, HDAC2, HDAC3, HDAC8, KAT8, KDM1A, KDM1B, KDM5B, KMT5B, MACROH2A1, NCOA2, PRMT1, PRMT5, RIOX2, SETD3, SETDB1, SIRT3, SUV39H2, TET1, TET2, TET3
